Source: Rummagene, which extracts columns of genes from supplementary tables. Genes are given as human symbols even where the study used another organism, and not in the table's order.

Genes (28): KDM4E, JMJD6, KDM3B, KDM2B, RIOX2, KDM5B, KDM6A, KDM4D, KDM2A, KDM7A, JMJD7, KDM6B, PHF8, JMJD8, KDM4B, RIOX1, UTY, KDM8, JMJD1C, KDM1A, KDM5C, KDM1B, KDM5A, KDM3A, KDM5D, PHF2, KDM4C, KDM4A
Column: 12276_2019_Article_230.nxml--Symbol
Caption: the Km values for O2 and α-KG for each histone demethylase isoform in Table **3**  Km values for the substrates and IC50 values for oncometabolites of KDMsKDM2AKDM4AKDM4BKDM4CKDM4DKDM4EKDM5BKDM5CKDM6AKDM6BKDM6CTET1TET2FTOFIHPHD1PHD2PHD3P4HA1/2, PLOD1/3ALKBH2ALKBH3ATP5BBBOX1

Genes (22): ATP5F1B, CASR, TET1, KDM4C, KDM5B, KDM6B, TET2, EGLN1, ALKBH3, KDM4A, KDM5C, KDM6A, KDM4E, BBOX1, EGLN2, KDM4D, UTY, KDM2A, KDM4B, ALKBH2, EGLN3, FTO
Column: 12276_2019_Article_230.nxml--Enzyme

Paper: PMC6586683
